Paper: PMC9174176 (part 7 of 7)
Gene lists read by software from the paper's tables and supplementary files (Rummagene). Names were converted to human gene symbols, whatever the organism studied; row order is not kept.

Column: 41467_2022_30924_MOESM5_ESM.xlsx-OC7-SYMBOL
Caption: transposase-accessible chromatin sequencing (ATAC-seq) of the intermediates according to their fluorescence dynamics (Supplementary Data **3**)  Supplementary Data 3
Genes (396): AADACL4, ABCC6, ABR, ABRAXAS1, ACADVL, ACKR3, ACSS3, ACTL8, ACTR1A, ADAM19, ADAM28, ADAMTS17, ADAMTS18, ADGRL2, ADM5, AFF3, AGBL5, AGXT, AIFM2, ALKBH4, ALMS1, ANGPTL1, ANKRD2, ANKRD54, ANO1, ANXA10, ANXA5, ANXA6, APBB2, APH1A, APIP, ARHGAP29, ARHGEF2, ARNT2, ARPP21, ARVCF, ASAP1, ASGR1, ATP13A3, ATP1A2, ATP2B2, ATP6V1B1, ATXN7L1, AUTS2, BAALC, BAIAP2, BCAR3, BICC1, BNC1, BRSK2, BTAF1, C10orf90, C16orf86, C1orf105, C1orf226, C5AR2, C8orf34, CACNA1C, CADM3, CADPS, CATSPERH, CCDC170, CCL19, CCT6B, CDH3, CDH8, CDRT15, CDX2, CEP44, CERS6, CHD5, CHD7, CHSY3, CHURC1-FNTB, CLMN, CMIP, CNTNAP2, COL11A1, COL24A1, COL28A1, CORO2B, CPED1, CPNE8, CPO, CPSF4L, CRABP1, CRHR2, CSF1R, CSMD1, CSMD3, CST3, CTIF, CWH43, CYB5D2, CYP11A1, DAP, DCSTAMP, DEPDC1B, DISP3, DLC1, DLL1, DNMT1, DOCK5, DOCK8, ECHDC3, EDN2, EDNRB, EFCAB11, EFR3B, EMX1, ENTPD4, EPHB1, EPHB3, EPHX2, ERAP1, ERGIC1, FAM13C, FAM234A, FAM241A, FAM3C, FAM89A, FASTKD2, FBXO33, FBXW5, FEN1, FES, FGF10, FKBP8, FOSB, FOXRED2, FPGT-TNNI3K, GADD45A, GALNT10, GALNT2, GALNT9, GALNTL6, GBX1, GLI2, GLUD2, GNRHR, GPR39, GRAMD1B, GSS, GTF3C1, GUCD1, GUK1, HDLBP, HIC2, HIRIP3, HLA-C, HMGXB3, HS6ST1, HTR6, IFRD2, IGSF11, IL17B, INTS3, ITGB5, JAML, KANSL1, KATNAL2, KCNAB1, KCND2, KCNIP4, KCNJ14, KCNQ1, KDM4B, KISS1, KLHL29, KMT2D, KRT19, KSR1, LIFR, LILRB3, LIMS2, LOXHD1, LPP, LRMDA, LRP1, LRP5, LRP8, LRRC10B, LRRN1, LRRTM1, LSM3, LTBR, LUZP2, LY6G5B, MAB21L4, MACC1, MAD1L1, MADD, MAN1B1, MAP2K3, MAP3K2, MAP3K7, MARCHF11, MBD5, MBNL1, MCM5, MCTP1, MDFIC, MED12L, MED16, MED30, MEI4, MGAT3, MGST2, MICAL2, MIER3, MINDY3, MOB3A, MORC2, MPRIP, MRM1, MRPL28, MSL1, MT3, MTF1, MYH14, MYLK, NBAS, NBPF1, NCALD, NEK6, NFE2L1, NFIB, NIBAN2, NID2, NKX3-1, NTMT1, NUTM1, P2RY14, P2RY2, P3H1, PADI6, PAG1, PAK6, PAM, PARP14, PAX1, PCIF1, PCSK6, PDE1B, PDE4B, PDE4D, PERP, PFKFB3, PGAP2, PHACTR1, PHLDA1, PIEZO1, PIEZO2, PIWIL4, PLAAT3, PLCG2, POLR2A, POLR3B, PPIL2, PPP1CA, PPP2R3B, PPP2R5C, PPP4R2, PPP6R2, PRDX5, PRKAG2, PRKCH, PRKD1, PROK1, PRRT4, PSEN1, PTPRM, PTPRT, QSOX1, RAB11FIP4, RAB17, RALY, RAPGEF5, RARG, RARS2, RASGEF1C, RASSF10, RBBP8NL, RBFOX1, RBFOX3, RBPMS, RNF225, RNF40, ROBO2, ROR1, SAMD3, SAP30BP, SCARB1, SCGN, SDCBP2, SDCCAG8, SEPTIN9, SETBP1, SF1, SGSH, SH3BGRL2, SHANK1, SHISA9, SHKBP1, SHMT2, SIGLEC1, SIN3B, SIPA1L2, SLC12A7, SLC16A10, SLC19A3, SLC22A2, SLC25A42, SLC35A4, SLC45A3, SLC66A1, SLC6A15, SLC6A9, SMAD7, SNRPD2, SOCS2, SOX14, SPAAR, SPARC, SPATA18, SPNS3, SPOCK2, SPOPL, SPOUT1, SRA1, SRC, ST3GAL3, ST6GALNAC3, STAT3, STC1, STK11IP, SUFU, SYNPR, TAFA4, TASP1, TBC1D10B, TBCA, TBX15, TENM4, TERF1, TFAP2D, THRB, THSD7B, TIGIT, TKT, TMCO4, TMEM132E, TMEM201, TMEM74B, TMT1B, TOX2, TPGS1, TPK1, TRAF2, TRAF7, TRIM14, TRPC7, TSKU, TSPAN9, TSSK1B, TUBA4A, UBA52, UBE2J1, UCK2, UCP2, UFL1, UNC5C, UNCX, UQCR11, UQCRC1, UST, VSIG10L, VSTM2L, VWA5A, WDR1, WDR64, WWP2, XPNPEP1, XRCC1, YTHDC2, YWHAG, ZBTB38, ZDHHC7, ZNF384, ZNF446, ZNF513, ZNF518A, ZNF574, ZNF76, ZP3, ZPBP

Column: 41467_2022_30924_MOESM4_ESM.xlsx-Epiblast_specific_gene-Epiblast_specific_genes
Caption: Fig. 1b, whereas primed state-specific genes were gradually downregulated (Supplementary Fig. 1b, Supplementary Data **2**)  Supplementary Data 2
Genes (232): A4GALT, ABCB8, ABR, ACADS, ACOT11, ACSL4, ADCK2, AHNAK, ALDH2, AMOT, ANGPT2, ANKRD55, ANXA2, AP1S1, ARFGEF2, ARHGAP21, ARRB1, ASRGL1, ATAD3C, ATF6, ATG3, ATG5, ATP11A, B4GALT1, BARD1, BBS5, BCAT1, BMI1, BRDT, BTK, BTLA, CAPN2, CBFA2T2, CD320, CD53, CD81, CDA, CDC25B, CENPA, CEPT1, CFAP251, CFLAR, CHI3L2, CHN2, CHST12, CITED4, CLDN19, CLEC4D, CNKSR3, CNTROB, CORO1C, CPA4, CPPED1, CRYBG2, CTH, CTSB, DCPH1, DNAJC15, DNMT3L, DPPA3, DRG2, DYSF, EFHD1, EFR3B, EGLN3, ERBIN, ESRRA, EXPH5, FAM151A, FAM43B, FBP1, FBXO25, FEZ2, FILIP1, FOLR3, FOXR1, FUCA1, GAS7, GATA6, GDPD3, GGT5, GINS3, GLIPR2, GOSR1, GOT1, GPD1L, GPD2, GPR160, GPX2, GRHL1, GTF3A, GTSF1, GYPC, H1-4, HAVCR1, HHLA2, HIC2, HORMAD1, HOXB7, HPGD, HUS1, IER5, IL6R, IL6ST, ITGAM, KLF5, KRT8, KRT80, LAMA1, LAMB1, LAMC1, LCP1, LIM2, LMBR1L, LPIN1, LRPAP1, LRRC25, LYRM1, MAN1A2, MCUB, MFAP3L, MGLL, MGST2, MICAL2, MIGA1, MKI67, MPP7, MRGPRX3, MS4A15, MTFR1, MX1, MYBL2, MYO5B, NACA2, NBAS, NCOA4, NEFH, NFKB2, NLRP12, NLRP2, NLRP7, OSBPL11, PAAF1, PACSIN2, PARD3B, PFKL, PGM2, PIGP, PLEC, PLXND1, PPP1R2, PPP2R5A, PRR13, PSME4, PYGB, PYGL, RAB15, RAB6A, RAD51, RAP1A, RAP1GDS1, RBM23, RBMS1, REEP1, REEP5, RHOC, RHOU, RHPN2, RIN2, RNF125, RPP38, S100A14, S100A6, SCARA5, SCN2B, SEPHS2, SERPINB1, SERPINB6, SGF29, SH3BP4, SHISA5, SHPK, SIGLEC11, SLC25A16, SLC25A44, SLC35A1, SLC38A12, SLC66A2, SLC66A3, SLC6A19, SLC7A7, SLK, SMPDL3A, SNX6, SNX8, SOAT1, SPHK1, SPMIP4, ST6GAL1, ST6GALNAC1, ST6GALNAC3, STS, SUN3, SUSD2, SYCP3, TAF13, TAGLN2, TAOK3, TBX3, TDRD6, TFCP2L1, THSD1, TMBIM1, TMC7, TPCN2, TRIM60, TSPAN13, TSPAN18, TSSC4, TTLL4, UACA, UBASH3B, UGCG, VPS37C, WASHC3, YPEL2, ZBTB10, ZBTB33, ZNF468, ZNF593, ZNF600, ZNF823

Column: 41467_2022_30924_MOESM4_ESM.xlsx-Primed_specific_gene-Primed_hESC_specific_genes
Caption: Fig. 1b, whereas primed state-specific genes were gradually downregulated (Supplementary Fig. 1b, Supplementary Data **2**)  Supplementary Data 2
Genes (617): AACS, AAGAB, AASS, ABI2, ACAD8, ACER3, ACOT9, ACTN1, ADAMTS19, ADD2, ADGRL1, ADNP2, AFG1L, AGPAT1, AGTPBP1, AIG1, AK3, AKR1B1, ALDH4A1, ALDH9A1, ANAPC13, ANGPTL6, ANKRD27, ANKS6, ANP32A, AP2A2, APOO, ARHGEF5, ARID1B, ARID3B, ARMCX6, ARRB2, ARSL, ASMTL, ATG2B, AUTS2, AVPI1, B3GAT1, BAZ2B, BBLN, BCAR1, BDH2, BEX1, BEX2, BEX3, BEX4, BID, BLCAP, BLTP1, BLVRB, BMERB1, BMP7, BNC2, BNIP3L, BST2, BTBD3, C19orf25, C1orf198, C1orf21, C1orf94, CA11, CAMK2G, CARS2, CBL, CBR1, CBS, CBX2, CBX5, CCDC24, CCDC25, CCDC28B, CCDC88A, CCN1, CCN2, CCND1, CCND2, CD24, CD74, CDCA7, CDCA7L, CDH3, CDK5R1, CDS2, CEP15, CEP192, CERK, CFAP263, CFAP95, CHCHD6, CHD4, CHKA, CHML, CHN1, CHRNE, CHST11, CHST9, CHSY1, CIB2, CISD2, CKAP4, CLIP3, CLU, CMTM3, CNKSR2, CNN1, CNTLN, CNTNAP2, COG7, COL1A1, COL1A2, COL9A3, COTL1, COX18, CPS1, CRABP1, CRABP2, CREB1, CRIP2, CRISPLD1, CRMP1, CSNK1E, CSRP2, CUEDC2, CUTA, CXCL12, CXXC5, CYB5A, CYLD, CYYR1, DBNDD1, DBT, DCAF11, DCAF4L2, DCBLD2, DCLK1, DDAH1, DDB2, DDX11, DDX25, DDX3Y, DDX42, DECR1, DENND11, DHX40, DIXDC1, DLK1, DNAH11, DNAH14, DPPA4, DPY19L3, DPYSL3, DTX2, DUSP3, DYNLT1, DYNLT2B, DZIP3, E2F5, ECEL1, EGR1, EHD2, EIF2AK2, EIF4E3, ELL3, ELOVL4, EMB, ENC1, ENPP2, ENTPD7, EPHA1, EPHA2, EPHX3, ERBB2, ERCC6L, ERGIC1, ESYT1, F2R, FAM111A, FAM117A, FAM161A, FAM171A1, FAM174A, FAM234B, FAN1, FANCL, FAT1, FBXL5, FBXO2, FBXO30, FCGRT, FEZ1, FGF2, FHL1, FKBP10, FKRP, FLT1, FOSB, FOXJ3, FPGS, FSD1, FSTL1, FTL, FZD5, G6PC3, GAL, GAP43, GARRE1, GDAP1, GFOD2, GGCT, GINS2, GLI2, GMCL1, GNG4, GNG7, GPX8, GSTM1, GSTM2, GSTM4, GTPBP1, GUK1, GULP1, GYG2, H2AJ, HDAC7, HDIP1, HEPH, HERC5, HES1, HEXIM1, HIF1A, HLA-A, HLA-B, HMGA2, HMGN3, HSD11B2, HSD17B4, HSDL1, HTR1D, ID1, IDH2, IDO1, IDS, IFI27L1, IFI27L2, IFNGR2, IFT46, IFT57, IGF1R, IGSF1, ING5, INTS3, ITGA7, ITPR2, JAKMIP2, JARID2, JUNB, KBTBD6, KBTBD7, KCNN2, KCTD3, KDM2B, KDR, KHDC4, KIF1A, KIF22, KLC1, KLHL20, KLHL28, KLHL7, LANCL1, LARGE1, LGI2, LHFPL2, LINGO1, LITAF, LRP1, LRRC49, LRRC8B, LRRN1, LTA4H, LUC7L, LYPLAL1, LZTFL1, M6PR, MACIR, MAD2L2, MADD, MAFF, MAGED1, MAGED2, MAL2, MAN1B1, MAP1B, MAP3K3, MAP3K9, MAPK12, MAPK8IP1, MARVELD2, MAT2A, MBTPS1, MCRIP1, ME2, MED11, MED12L, MED17, METTL3, MFAP2, MFGE8, MGST1, MINK1, MLF1, MLLT11, MMEL1, MN1, MOAP1, MORN2, MPP2, MRGPRF, MUTYH, MYEF2, MYG1, MYO1E, NAB2, NAGK, NAP1L2, NAV2, NELL2, NHSL3, NKAIN1, NLGN2, NLGN4Y, NOTCH1, NOTCH2, NRN1L, NSUN2, NT5DC2, NT5DC3, NUAK1, NUCB2, NUDT10, NUDT11, NUDT7, NUP210, OAZ2, OCIAD2, OGFR, OGG1, OSBPL2, OXCT1, PACS1, PAIP2B, PANX1, PAPSS2, PARM1, PARP14, PBX1, PCDHA11, PCDHB5, PCGF2, PCMTD1, PCYT1B, PDE7A, PDK3, PDPR, PDZD4, PEG3, PEX1, PFKM, PGAP1, PGPEP1, PHC1, PHF19, PHGDH, PIKFYVE, PIM3, PIP4P1, PLAAT3, PLAAT5, PLD3, PLEKHG4B, PLIN2, PLPP6, PNMA8A, PNN, PNPLA2, POC1A, PODXL, POLR2G, PON2, PPM1N, PPOX, PPP1R16B, PPP2R2B, PPP2R3B, PPP3CA, PPWD1, PREX2, PSAT1, PSIP1, PSME1, PTBP2, PTGIS, PTK7, PTPN13, PTPRS, PTPRZ1, QDPR, QPRT, QSER1, RAB13, RAB39B, RABGAP1, RAP1GAP2, RARG, RARRES2, RASAL2, RBP1, REPIN1, RFX1, RIOX2, RNASEH2B, RNF130, RNF5, RNGTT, ROR1, RPRM, RRM2B, RRN3, RRP1B, RTN4IP1, S1PR2, SALL2, SBF2, SBK1, SCAF1, SCAMP5, SCARB2, SCG3, SCNN1A, SCRN2, SDC3, SEC14L5, SEC22C, SEC23IP, SEC61A2, SEL1L3, SELENOM, SEPHS1, SERPING1, SETD1A, SETD4, SFRP2, SH3BGRL, SHFL, SHISA9, SKIL, SLAMF7, SLC1A5, SLC25A15, SLC26A2, SLC27A5, SLC2A4RG, SLC2A6, SLC2A8, SLC36A4, SLC38A1, SLC38A5, SLC39A14, SLC43A3, SLC7A1, SLC7A3, SLCO3A1, SMAD1, SMARCA1, SMARCD1, SMPD2, SMPDL3B, SMS, SNAPIN, SNN, SNRNP27, SNRPN, SNX1, SNX13, SORBS3, SORL1, SOX11, SOX8, SPART, SPIB, SPRY4, SRI, SS18L2, SSBP4, STAC2, STAU2, STMN3, STT3A, STX10, STX6, STXBP1, SUMO1, SV2A, SYS1, SYT1, SYT6, TARS2, TBC1D2B, TBC1D4, TBC1D8, TCEAL4, TCF3, TCF4, TCF7L2, TEDC2, TERF1, TFCP2, TFDP2, TFPT, THOC1, THTPA, THY1, THYN1, TIMP2, TLE5, TM7SF3, TMEFF1, TMEM116, TMEM125, TMEM216, TMEM59L, TMEM60, TMEM98, TMSB4Y, TMT1A, TNFRSF12A, TNNT1, TOB1, TOPORS, TP53I11, TRAF2, TRAF5, TRAIP, TRAPPC6A, TRIB1, TRIM36, TRIP6, TRIT1, TRMT5, TRO, TSC22D1, TSPAN4, TSPYL4, TTC39C, TTI1, TTL, TUB, TUBD1, UBE2E2, UBE2L6, UBL7, UBP1, UBQLN2, UBXN2B, UCHL1, UCP2, UGT3A2, UNC13A, UPF2, USP11, USP12, USP13, USP4, USP44, USP46, USP9X, VAMP5, VAT1L, VEZF1, VIM, VOPP1, WASF1, WASHC4, WDR54, WNK3, YBX2, YPEL3, ZBTB34, ZBTB39, ZBTB4, ZDHHC23, ZIC3, ZIC5, ZNF10, ZNF140, ZNF286A, ZNF398, ZNF423, ZNF462, ZNF507, ZNF528, ZNF529, ZNF549, ZNF559, ZNF560, ZNF577, ZNF605, ZNF613, ZNF618, ZNF676, ZNF700, ZNF707, ZNF711, ZNF721, ZNF738, ZNF84, ZNRF2

Column: 41467_2022_30924_MOESM4_ESM.xlsx-TE_EPI_PE-geneName
Caption: Fig. 1b, whereas primed state-specific genes were gradually downregulated (Supplementary Fig. 1b, Supplementary Data **2**)  Supplementary Data 2
Genes (715): AARS2, ABCG2, ABHD12B, ABHD16A, ABHD6, ACADS, ACE, ACE2, ACOT11, ACTC1, ACTN1, ADAM15, ADAMTS12, ADAMTSL4, ADCY2, ADD3, ADGRL2, ADK, AHNAK, AKAP12, ALAD, ALDH1A1, ALDH2, ALPG, ALPL, ALPP, AMDHD1, AMOTL1, AMOTL2, ANGPT2, ANK3, ANKK1, ANKRD1, ANKRD45, ANKRD6, ANOS1, ANXA6, APBB2, APLNR, APOA1, APOA2, APOBEC3D, APOBR, APOE, APOL4, ARGFX, ARHGAP18, ARHGAP23, ARHGAP33, ARHGEF10, ARHGEF26, ARX, ASAH1, ASPA, ASRGL1, ATG9B, ATP12A, ATP1B1, ATP6V0A4, ATP6V0D2, ATP6V1B1, ATP8B1, ATP8B2, B3GNT2, BAIAP2L1, BAMBI, BASP1, BCAT2, BCL3, BCOR, BEND4, BMP2, BMP6, BRDT, BTLA, BUB1B, C4BPB, CA4, CACHD1, CACNB2, CADM1, CADM2, CALCOCO2, CALD1, CALHM2, CAMK2D, CAMK2G, CAMKV, CAPG, CAPN13, CAPN2, CAPN5, CARMIL1, CASP6, CAST, CBFA2T2, CBLB, CBR1, CBR3, CCBE1, CCDC80, CCDC88C, CCKBR, CCN1, CCN2, CCR7, CCR8, CD200, CD24, CD48, CD53, CD55, CDA, CDC34, CDC42SE2, CDCA7L, CDH11, CDH2, CDHR1, CDK6, CEACAM1, CELA3A, CELA3B, CEP164, CFAP95, CFLAR, CHMP4B, CHODL, CHST12, CHST2, CIDEC, CITED4, CLDN10, CLDN11, CLDN19, CLDN3, CLDN4, CMBL, CNR2, CNTNAP2, COBLL1, COL18A1, COL4A1, COL4A2, COL5A2, COLEC12, CPN1, CPT1A, CR1L, CREB3L1, CREB3L3, CREBL2, CRIPTO, CRIPTO3, CRYGB, CRYM, CRYZ, CSRP1, CTCFL, CTNNB1, CTSE, CXCL12, CXorf65, CYP26A1, DAB2, DAPK1, DENND2C, DEPDC7, DIO3, DKK1, DKK4, DLGAP1, DLGAP3, DNAJC1, DNAJC6, DND1, DNMT3L, DOCK6, DPF1, DPP4, DPPA2, DPPA4, DPPA5, DTNA, DTX4, DUSP4, DYNLT3, ECHS1, EDEM1, EDNRB, EFHD1, EFNA1, EGFR, ELF3, ELOVL6, EMP2, ENPEP, EPHX3, EPS8L2, ERF, ESAM, ETV1, ETV4, EXT1, F3, FABP3, FADS1, FAM124A, FAM151A, FAM162B, FAM234A, FAM78A, FBP1, FBXL18, FBXO36, FEZ1, FGF4, FGFR3, FGG, FHL2, FLRT3, FN1, FNDC4, FOLR1, FOXA2, FOXH1, FOXO1, FRAT2, FREM1, FRMD4B, FRMD6, FRZB, FST, FXYD4, G6PC3, GAB2, GADD45GIP1, GALNT10, GALNT17, GATA2, GATA3, GATA4, GATA6, GCHFR, GCKR, GCM1, GCNT3, GDF3, GK, GLIPR2, GM2A, GNAI2, GNG2, GPC3, GPC4, GPC6, GPM6B, GPNMB, GPR161, GPR176, GPRC5A, GPRC5C, GPX2, GREB1L, GRHL2, GRHL3, GRM4, GSDMD, GSN, GTF3C1, GUCA1A, GYG2, GYPB, GYPC, GYPE, HABP2, HAND1, HAS2, HEY2, HIP1, HLA-DRB1, HLA-F, HMGCR, HNF1B, HNF4A, HOOK1, HOXD1, HS3ST1, HS6ST1, HSD17B2, ICOSLG, ID2, IFI16, IFITM1, IFITM2, IFITM3, IFT25, IGF1, IGFBP2, IGSF1, IL1RAP, IL23A, INPP5D, IQGAP2, ITGA2, ITGA5, ITGA6, ITGAM, ITGAV, ITIH5, ITM2C, IVNS1ABP, JADE2, JAKMIP2, JARID2, JDP2, JPT1, JUND, KAT7, KCND2, KCNJ13, KCNJ16, KCTD12, KHDC3L, KIFAP3, KIT, KLF17, KLHL3, KLK13, KLK6, KLRG2, KNL1, KRT18, KRT19, KRT7, KRT8, LAD1, LAMA4, LAMB3, LAPTM4B, LARGE1, LARGE2, LARP6, LATS2, LAYN, LBH, LDLRAP1, LEFTY1, LEFTY2, LEPR, LGALS12, LGALS2, LIM2, LMBRD1, LRIG1, LRIG3, LRP2, LRP4, LRRC2, LRRC41, LRRFIP1, LZTS1, MAN1C1, MAP1B, MAP2K6, MAP4K1, MARCKS, MDFI, MERTK, MFAP4, MGAT4C, MGST1, MGST2, MIXL1, MKRN1, MLLT11, MMP2, MMP9, MPZL1, MT-ND1, MT-ND2, MT-ND4, MT-ND5, MT1F, MT1G, MT1H, MT1X, MT2A, MTMR14, MTTP, MUC15, MUC4, MYC, MYCL, MYCT1, MYL11, MYL4, MYO6, MYOF, MYORG, NAALAD2, NACC2, NANOG, NCMAP, NDUFAF8, NECTIN1, NFE2, NFKB2, NGEF, NID1, NID2, NIM1K, NLGN4X, NLRC4, NLRP1, NLRP2, NLRP7, NODAL, NOG, NPC2, NPPA, NRBP2, NREP, NRG1, NRGN, NRXN1, NUAK2, OAT, ODAM, OLFML1, OLR1, OSBPL6, OTX2, OXT, P2RY6, P3H1, P3H2, P4HA1, PAG1, PALLD, PBX1, PBX3, PBX4, PCDH11X, PCED1B, PCLAF, PCSK1, PCSK5, PDCD4, PDCL3, PDE4D, PDGFA, PDGFRA, PDLIM1, PDPN, PGAP4, PGM2L1, PHLDA1, PHLDA2, PHLDA3, PHLDB2, PHOSPHO1, PIK3CD, PIK3R1, PIM2, PINK1, PIP5K1B, PITX1, PITX2, PKD1L1, PKIB, PKP3, PLA2G4F, PLAC8, PLBD1, PLEKHA4, PLIN3, PLOD1, PLPP2, PLSCR4, PMEPA1, PNRC1, POMC, POU5F1, PPDPF, PPME1, PPP1R12B, PPT1, PRCP, PRDM14, PRELID1, PRICKLE1, PRKAA2, PROC, PRODH, PROS1, PRPF19, PRR5, PRSS2, PRSS35, PRSS8, PRTG, PRUNE2, PSAT1, PSORS1C2, PSRC1, PTCHD1, PTGES, PTGES2, PTHLH, PTPN12, PTPN14, PTPN21, PTPRG, PTPRZ1, PWWP2B, PXDN, PYGB, RAB11FIP1, RAB25, RAB29, RAB31, RAB37, RAB3B, RAP1GAP2, RASD1, RASGRP2, RESF1, REST, RFK, RFLNB, RFPL2, RGCC, RGMA, RGS5, RHOBTB1, RIMS2, RIMS4, RNASE1, RNASET2, ROBO1, RPRM, RRAD, RSPO3, RTL1, RYR2, S100A10, S100A16, S100A6, S100Z, SALL1, SAT1, SCAND1, SCARA3, SCGB3A2, SCRN1, SDF4, SELENOT, SEMA6D, SERINC1, SERINC5, SERPINB6, SERPINB9, SERPINE2, SERPINH1, SFRP1, SGCB, SH2D4A, SH3BGRL2, SH3GL3, SH3KBP1, SH3PXD2A, SH3TC1, SHD, SHISA9, SHPK, SIAH1, SLC12A2, SLC12A3, SLC15A2, SLC16A10, SLC16A9, SLC19A2, SLC19A3, SLC25A12, SLC25A16, SLC28A3, SLC34A2, SLC35E4, SLC38A1, SLC3A1, SLC46A1, SLC47A1, SLC66A2, SLC7A2, SLC7A4, SLC7A5, SLCO2A1, SMAGP, SMIM1, SMLR1, SMPDL3A, SMTNL2, SNX2, SOAT1, SOAT2, SORBS1, SOX17, SOX2, SP8, SPATS2L, SPHK1, SPIN4, SPOCK1, SPP1, SPRY2, SPRY4, SRARP, SRGAP1, ST14, STAG3, STARD10, STC1, STOM, STX11, STXBP6, SUN3, SUSD2, SYBU, SYT13, TACC1, TACSTD2, TAGLN2, TBC1D16, TBCD, TCF7L1, TEAD1, TEAD4, TENT5B, TERF1, TET2, TFAP2C, TFRC, TGFBR3, TGM2, THEM6, TIAM1, TLE1, TMEM106A, TMEM106C, TMEM123, TMEM132B, TMEM139, TMEM160, TMEM171, TMEM88, TMPRSS13, TMPRSS2, TMSB15B, TMTC3, TNFAIP3, TNFRSF8, TNIP3, TP53I13, TP63, TRH, TRIM2, TRIM29, TRIM56, TRIM8, TRIML2, TRPC7, TSPAN15, TSPAN18, TUBA1B, TUBB2B, TWIST1, UACA, UBE2J1, UBTD1, UCHL1, UGCG, UNC5B, UPP1, USP13, UTF1, VAMP8, VCAN, VENTX, VGLL4, VIL1, VSNL1, VWA5A, WARS1, WDHD1, WFDC2, WHRN, WLS, WNT3, WNT7A, WWC1, YIPF4, ZC3HAV1, ZCCHC24, ZFYVE1, ZIC3, ZNF362, ZNF385A, ZNF428, ZNF462, ZNF600, ZNF703, ZNF729, ZSCAN10, ZYG11A
